Source: Rummagene, which extracts columns of genes from supplementary tables. Genes are given as human symbols even where the study used another organism, and not in the table's order.

Genes (7): ADCY1, ADCY2, ADCY3, ADCY4, ADCY5, ADCY6, FUT1
Column: turkjchem-44-279.nxml--Sample_ID
Caption: Composition of the acid mixtures (v/v basis) used in the chemical activation and corresponding loss of mass in the ash after each activation stepH2SO4AC1AC2AC3AC4AC5AC6

Paper: PMC7671211
